Paper: PMC8671512
Gene lists read by software from the paper's tables and supplementary files (Rummagene). Names were converted to human gene symbols, whatever the organism studied; row order is not kept.

Column: 41598_2021_Article_3294.nxml--Cytokine
Caption: of the retinal detachment is not the key driver for postoperative PVR development (Table **3**)  Comparison of the vitreal cytokine concentrations between the 10 patients with the smallest vs. biggest extent of retinal detachment (RD)MeanCCL21CXCL13CCL27CXCL5CCL11CCL24CCL26CX3CL1CXCL6GM-CSFCXCL1CXCL2CCL1IFN-γIL-1βIL-2IL-4IL-6IL-8 /CXCL8IL-10IL-16CXCL10CXCL11CCL2CCL8CCL7CCL13CCL22MIFMIG/CXCL9CCL3CCL15CCL20CCL19CCL23CXCL16CXCL12CCL17CCL25TNF-αTGF-β1TGF-β2TGF-β3
Genes (33): CCL1, CCL11, CCL13, CCL15, CCL17, CCL19, CCL2, CCL20, CCL21, CCL22, CCL23, CCL24, CCL25, CCL26, CCL27, CCL3, CCL7, CCL8, CX3CL1, CXCL1, CXCL10, CXCL11, CXCL12, CXCL13, CXCL16, CXCL2, CXCL5, CXCL6, IL10, IL2, IL4, IL6, MIF
